Paper: PMC4929418
Gene lists read by software from the paper's tables and supplementary files (Rummagene). Names were converted to human gene symbols, whatever the organism studied; row order is not kept.

Column: animals-06-00038.nxml--Gene
Caption: × 100. The amplification efficiency for all tested genes varied from 95% to 100% (**Table 2**)  Optimized quantitative real-time PCR conditions for genes of interestCOL1A1COL3A1MMP-1MMP-13TIMP-1TIMP-3Lysyl oxidaseα-subunit P4HR18s
Genes (5): MMP13, TIMP3, COL1A1, COL3A1, TIMP1
